Paper: PMC11790639
Gene lists read by software from the paper's tables and supplementary files (Rummagene). Names were converted to human gene symbols, whatever the organism studied; row order is not kept.

Column: Table2.xlsx-Supplementary_Table_S8-Supplementary_Table_S8_Differentially_expressed_genes_in_AC-GII_subtype
Genes (100): CSMD1, ASIC4, S100A6, GALNT13, MYT1, CACNG2, AMER3, PDPN, CSMD3, L1CAM, RIMS2, SEZ6L, MMD2, MEGF11, XKR7, TNR, CPLX2, CRTAC1, PTPRT, NCR3LG1, ZDHHC22, VSTM2A, SEZ6, CUX2, LHFPL3, ST8SIA3, LUZP2, VIM, SLIT1, KSR2, DSCAM, SLC8A3, ELFN2, UNC80, CNTNAP5, GRIK2, DCX, MYT1L, SMOC1, SPHKAP, SLC7A14, CA10, GRID2, SVOP, BMP2, TRIM67, GABRG2, UNC79, SCN3A, GRIA2, CHGB, ATCAY, IGFBP2, PCDH15, NRXN1, CDHR1, ABCC8, CHI3L1, RANBP17, LGALS1, EMP3, DLL3, VIPR2, ST6GAL2, FERMT1, PDLIM4, PRLHR, SCRT1, FCGBP, S100A11, RARRES2, PCDHGC3, CELSR3, GFRA1, GABRA3, GABRB3, SLC17A8, SHD, CHI3L2, SPOCD1, SUSD5, RGR, SPP1, LRRTM4, LTF, DSCAML1, NNMT, CHRNB2, TMEM151B, MMP24, ATRNL1, SNAP91, GRIN3A, GPR17, KMT2A, TIMP1, PCDHGC4, SHANK2, INA, AFF2

Column: Table2.xlsx-Supplementary_Table_S9-Supplementary_Table_S9_Differentially_expressed_genes_in_AC-GV_subtype
Genes (374): FAM163B, KCNJ9, CELSR1, IQSEC3, CDHR1, COL4A2, FSTL1, JPH4, CAMKV, RUNX1, CSMD3, TMT1B, PRLHR, WSCD2, SULT4A1, ST8SIA3, TNR, COL1A2, CAMK2A, SNCG, LOXL1, MYT1L, CHRNA4, TMEM151B, FXYD7, JPH3, GABRA3, MMD2, ATOH8, HHATL, TIMP1, CMTM5, MOXD1, KIF1A, GABRB3, KSR2, LUM, ATP1A3, HSPG2, PPP2R2C, MAL, CENPF, NKX6-2, AMER2, MXRA5, BRINP1, ENHO, PLP1, SNAP91, LIF, GFRA1, RASL10A, MYT1, EMP3, SVOP, LIMS2, ABCC3, LOXL2, CELF4, RPRM, SCG3, SPHKAP, NKAIN2, PDPN, C1R, SST, DSCAML1, LY6H, CELF5, SHANK1, NEU4, SPRY1, TNFAIP6, ETNPPL, TNC, SYN2, CDH22, NAMPT, STC1, POSTN, COL8A1, CHI3L2, TNFRSF12A, COL3A1, ITGA5, TMEM125, HS3ST3B1, USH1C, GABRD, PCSK2, CHADL, RGS16, PPP1R1A, ANXA1, LCNL1, CNTNAP4, MAPK8IP2, ARPP21, GLRA3, NDRG2, KIF20A, ELFN2, NEFM, KCNIP3, HOXB3, CPLX2, IGFBP3, OLIG2, SNX22, RAB11FIP4, HES6, TTC9B, PLAT, TRIM67, CSDC2, PTPRT, AKR1C1, MYBL2, SPRY4, FBLIM1, SNCB, SYN1, BCAS1, IGFBP2, FUT9, KIF23, CTNNA3, DAAM2, GAS2L3, SYT4, COL6A3, IL1RAP, KCNIP2, F13A1, SH3GL3, TMEFF2, COL4A1, ADARB2, OSMR, ALDOC, FCGBP, THBS1, SERPINH1, RRM2, MEOX2, NRSN1, NAP1L2, KLHL32, WNT7B, NECAB2, GPR17, MRC2, PHYHIP, LOX, VEGFA, SHD, GDF15, PLA2G2A, CTHRC1, GABRA1, NRG3, GNAL, MELK, TMEM235, SCN3B, MMP14, MOG, CHRNA9, LGI3, GRIN1, CBLN2, TOP2A, SRRM4, DGCR6, VIPR2, INA, C1QTNF4, ARSJ, ABCC8, ESM1, ACTL6B, NNMT, CHRM1, UNC13C, MOBP, TMEM151A, GABRG2, DLGAP5, SHISA7, CUX2, CNTN1, ARHGDIG, CA10, CRTAC1, FAIM2, DEPDC1, ADAM12, IGF2BP3, CHGA, SLC14A1, SMC4, BRSK2, PDE2A, RGR, LTF, GABRG1, BCAT1, CDH18, CCK, CBLN1, PHACTR3, GPX8, GALNT9, LMTK1, ATP8A2, GALNT13, ATCAY, CACNG3, SPOCK3, CABP1, OPALIN, RIMS2, ATP8A1, MAG, SLC6A17, GDAP1L1, PHYHIPL, ANXA2, SDC1, CD163, FERMT1, AMER3, CP, SYT9, ACSL6, DPP10, FA2H, OLIG1, HRH3, PAIP2B, SLC8A2, SPOCD1, EYA4, SSTR1, CACNG2, AKR1C3, TPPP, LUZP2, SEC14L5, SHOX2, CHGB, GAL3ST1, LAMC1, TUBB6, LRTM2, BTBD17, EPHA10, IGFN1, HPSE2, CADM2, VSTM2A, CALN1, FMOD, PDIA2, STEAP3, SGSM1, SERPINE1, KCNC2, CAMSAP3, KCNN1, MMP9, CARNS1, TUBB4A, SLCO1A2, SYT1, VIM, RASGEF1C, SV2B, SOCS3, COL6A2, IBSP, SLC1A6, SLC12A5, FSTL5, TRPM8, SRPX2, SCN2B, HMX1, CALY, CHI3L1, TGFBI, SH3GL2, VSTM2B, COL1A1, RUNDC3A, LAMB1, NEGR1, SOX8, RDH10, DMRTA2, TGFB2, SNAP25, DLGAP3, IGF2BP2, RASGRF1, COL5A1, CRLF1, REPS2, KLRC2, KCTD4, UGT8, CD248, HSPA6, RAB3C, NCAPG, SMOC1, SLC7A14, SLC17A7, PCDH15, NRGN, HAPLN2, EMP1, SFRP2, SLITRK1, NKAIN4, NTSR2, PLP2, CPLX1, PTGDS, CD93, PLAU, FBXL16, KCNJ11, CACNA1B, UNC5A, ASPM, TREM1, STXBP6, AK5, SYT13, CELF3, PEX5L, CPNE6, CDH20, KCNB1, FN1, ZDHHC22, RASAL1, FBXO2, DUSP26, DLL3, OMG, CNTNAP2, STMN4, PSD, PRKCG, STX1B, PLCH2, GRIN2C, PTX3, MPPED1, MBP, CKMT1B, RAB33A, HPCAL4, VAV3, ERMN, COL5A2, SLC25A48, VSNL1, DDN, TCEAL2, PACSIN1, TF

Column: Table2.xlsx-Supplementary_Table_S10-Supplementary_Table_S10_Genes_selected_for_ACG_score
Genes (29): SVOP, DEPDC1, AFF2, VSTM2A, IGFBP2, CPLX2, SPHKAP, MMP24, RANBP17, ANXA1, TNR, PCDH15, SEZ6L, RIMS2, PLAT, SCN3A, GAS2L3, ATRNL1, DSCAML1, GFRA1, IGF2BP3, SHD, DCX, SMC4, CUX2, CRTAC1, CACNG2, BMP2, GABRB3
